Source: Rummagene, which extracts columns of genes from supplementary tables. Genes are given as human symbols even where the study used another organism, and not in the table's order.

Genes (584): ABCA1 ABCB4 ABCD1 ABLIM1 ACACB ACSL5 ACTA2 ADAM12 ADAM19 ADAM21 ADAM22 ADAMTS12 ADAMTS15 ADAMTS8 ADAMTSL3 ADAP1 ADRA1B ADRA2C ADRB2 ADSS1 AFAP1L2 AGFG2 AGL AKR1B1 ANG ANK1 ANKH ANKRD1 ANKRD33B ANO4 ANXA3 AP1S2 APLP1 APOE ARFRP1 ARHGAP29 ARHGAP31 ARHGDIB ARHGEF2 ARHGEF4 ARSD ASB2 ATP1A3 ATP6V0A4 ATPSCKMT B4GALNT3 B4GALNT4 B9D1 BAHCC1 BAZ2B BIN1 BMP4 BMPER BRD9 BSN BTAF1 C1GALT1C1L C2CD2L C5orf34 CA11 CACFD1 CACNA1B CALB2 CALD1 CALU CAMK1D CASP4 CASZ1 CCBE1 CCDC127 CCL28 CCNB3 CCND2 CCRL2 CCT5 CD200 CD274 CD40 CD55 CD70 CDA CDC123 CDC42BPG CDC42EP2 CDCP1 CDH13 CDH2 CDYL2 CERS4 CGREF1 CHCHD5 CHD5 CHIC2 CHMP4C CHST11 CHST15 CHST2 CITED2 CLDN1 CLDN10 CLDN15 CLPTM1L CLSTN3 CLTRN COL4A1 COL5A1 COMMD3 CORO2B CPA4 CPS1 CPT1B CRABP2 CRACR2B CREM CSRP1 CTSC CXCL16 CXCR4 CYB561 CYP1B1 CYP27C1 DACT1 DAP DDR2 DEPP1 DIPK1B DLG4 DMKN DNAJC1 DOCK10 DPEP3 DTX3 DUSP1 DYNC1I1 DYRK4 DYSF EBI3 ECM1 ECSCR EDN1 EEF1A2 EFEMP1 EFEMP2 EFR3B EHHADH EIF1AX ELFN1 EMC10 EMP1 ENDOD1 ENTREP1 ENTREP2 EPAS1 EPB41L1 EPB41L4A EPHB1 EPHB2 EPOR ERBB3 ETS1 EXOC3 EXPH5 EXT1 FADS3 FAM171B FAM9C FANCB FAR2 FBLIM1 FBLN2 FBXL7 FBXO2 FBXO4 FBXO6 FGF1 FGG FHIT FHL1 FLI1 FLNB FN1 FREM1 FSD1 FST FSTL1 FXYD5 GABBR2 GABRG1 GDA GDF15 GEMIN8 GFOD1 GJA3 GLI1 GLI3 GLIPR1 GLRX GNA15 GPM6B GPNMB GPR162 GPR39 GRB14 GREB1 GRPR GSN HBEGF HCCS HCLS1 HCN4 HECTD2 HMCN1 HMGA2 HMGCS1 HOXB13 HOXC6 HSPB1 HTR7 IDE IFI16 IFI27L1 IGFBP2 IGFBP3 IGFBP4 IGFBP7 IL15RA IL16 IL1R1 IL1RAP IL20RB IL6R ILDR2 INSR IRF2BPL ISM1 ISYNA1 ITGB1 ITGB2 ITGB3 ITGB4 JAG1 JUN KAT6B KAZALD1 KCNA6 KCNB1 KCND1 KCNH3 KCNK6 KCNN4 KIAA0408 KIF11 KIF17 KIF20B KIF26A KIF5C KIRREL2 KIRREL3 KISS1 KTN1 L2HGDH LAGE3 LAMC3 LARGE2 LAT2 LAYN LGALS3BP LHX2 LMF1 LOXL2 LOXL4 LPAR1 LPCAT1 LPCAT2 LRFN1 LRP3 LRRC8B LRRN4 LSR LTA4H LTBP1 LTBP2 LTF LYPD1 MAMDC2 MAN1C1 MAP3K12 MAP3K15 MAP7D3 MARCHF3 MASTL MATN2 MBD5 MBTPS2 MC1R MC5R MCAM MDK ME3 MED10 MEIOC MEST MEX3A MFAP5 MGLL MICAL2 MID1 MILR1 MMP11 MMP14 MMP2 MOSPD1 MOSPD2 MPP4 MRPL36 MRPS30 MSL3 MSN MSRB2 MST1R MTCL3 MTHFR MTRR MTSS1 MYOF NAB2 NAV3 NDRG1 NDRG2 NDUFS6 NECTIN1 NEO1 NFATC4 NIBAN1 NLRP3 NNMT NNT NOG NOTCH3 NOXA1 NPPB NRP1 NRP2 NSUN2 NUPR1 NXPH2 NYNRIN OAF OCRL ODAD1 OR2W3 ORAI3 OXCT1 PAG1 PAIP1 PALD1 PALM PALM2AKAP2 PAPPA2 PARD3 PCDHB13 PCDHGA10 PCSK4 PDCD1LG2 PDCD6 PDE2A PDGFRB PDHA1 PDLIM1 PEG10 PEG3 PFKFB3 PFKP PGCKA1 PGR PHLDB2 PIGA PIP4K2A PIR PITRM1 PITX3 PLAC1 PLAUR PLCB4 PLCL1 PLEKHG7 PLPPR3 PLXNA2 PMP22 PODXL PPARG PPL PPP2R2C PRKCA PRKX PRLR PROM1 PROS1 PROSER2 PRPF18 PRPS2 PRR5 PRSS23 PRXL2A PTK7 PTP4A3 PTPRB PTPRE PTPRH PTPRR PTPRS PTPRU PTX3 PVR PWWP2B PYGL RAB18 RAB9A RAD1 RADIL RALGDS RAP2B RASGEF1A RASGRP3 RBBP7 RCN1 RELN REPS2 REXO2 RGS22 RHOBTB1 RNASE4 RNF208 ROBO4 ROR1 RPS6KA2 RPS6KA3 RSU1 RTBDN RTL8A RTL8C RTN1 S100A16 SAA1 SAA2 SALL2 SALL3 SAMD5 SCARA3 SCD SCML1 SCN5A SCNN1A SDC2 SDHA SEC24D SELENOP SEMA4G SEMA6B SEMA6C SEMA7A SEPTIN5 SERINC2 SERPINB7 SERPINB8 SERPINE1 SERPINE2 SERPING1 SERPINI1 SGK1 SH3BP2 SH3GL2 SH3KBP1 SH3TC2 SIRPA SLC12A8 SLC16A9 SLC1A3 SLC22A17 SLC22A31 SLC28A3 SLCO1B3 SLFN5 SLIT2 SMARCA2 SMARCD3 SMS SNAPC1 SOX12 SPARC SPHK1 SPNS3 SPRY4 SPTB SRPX SSH1 SSR3 ST6GAL1 STAG3 STAMBPL1 STK26 STS STX3 STXBP6 SULT2B1 SUN3 SUSD4 SYAP1 SYNE3 SYNGR1 TAGLN TAGLN2 TBL1X TCP11L2 TEK TENT4A TGM2 THBS1 TIE1 TIMM8B TINAGL1 TJP3 TLE2 TM4SF19 TM6SF1 TM7SF2 TMCO4 TMEM121 TMEM200A TMEM267 TMEM45A TMEM71 TNFRSF11B TNFRSF1B TNFRSF6B TNFRSF8 TNKS2 TNNT1 TNS1 TOX2 TPM1 TPM4 TRAPPC2 TRERF1 TRIB3 TRIM58 TRIML2 TRIP13 TRPC4 TSHZ3 TSPAN1 TSPAN15 TTC21B TTYH2 TUBB3 TUFT1 TUSC1 TXLNG TYSND1 UBASH3B ULBP2 VEGFC VEPH1 VIPR1 VSTM1 VSTM2L WHRN YBX2 YPEL3 ZBTB42 ZC3H8 ZFP82 ZNF358 ZNF404 ZNF418 ZNF45 ZNF467 ZNF516 ZNF566 ZNF622 ZNF699 ZNF853 ZNF91 ZP3
Column: 12943_2017_749_MOESM4_ESM.xlsx-Sheet1-Additional_file_4_mRNAs_identified_by_RNA-Seq_as_having_increased_or_decreased_steady-state_as_a_function_of_Fhit_expression
Caption: identities and changes in the abundance of these mRNAs are listed in Additional file **4**  Excel file listing all of the transcripts identified by RNA-Seq as having increased or decreased steady-state as a function of Fhit expression. These are ordered by fold change and statistical significance. (XLSX 110 kb)

Genes (18): ACSL1 CALR CDKN2C CLPTM1 CREBL2 DCAF5 FASN FBLN1 HINT2 KPNB1 MECP2 RO60 RPL37A SERTAD3 TBC1D7 TIAM1 ZCCHC3 ZNF552
Column: 12943_2017_Article_749.nxml--Symbol
Caption: In total, this study identified **3**  Targets of Fhit-mediated changes in ribosome occupancyACSL1ATG16L2ADAM9CALRCDKN2CCLPTM1CREBL2CSRP2DCAF5EEF2FASNFBLN1GDAHINT2HIST1H2ADH2AFZIFIT1IGSF9KPNB1LRRC73MECP2RACK1RPL37ASERTAD3TBC1D7TP53I3TIAM1TROVE2ZCCHC3ZNF552

Genes (30): ACSL1 ADAM9 ATG16L2 CALR CDKN2C CLPTM1 CREBL2 CSRP2 DCAF5 EEF2 FASN FBLN1 GDA H2AC7 H2AZ1 HINT2 IFIT1 IGSF9 KPNB1 LRRC73 MECP2 RACK1 RO60 RPL37A SERTAD3 TBC1D7 TIAM1 TP53I3 ZCCHC3 ZNF552
Column: 12943_2017_Article_749.nxml--Gene

Genes (172): ABCA1 ACTG1 ADAM19 ADAMTS15 ADGRG6 AHNAK2 ALDH3A2 ANKRD1 ANKRD33B ANXA3 ANXA7 APLP1 APOE ARHGEF2 ARL6IP6 ASH1L ATRN BCAM BEGAIN BIN1 BPTF C5orf34 CCDC80 CCT5 CD40 CDC123 CDCP1 CDS2 CGREF1 CHGB CITED2 CMIP CPM CSRP1 CXCR4 DDR2 DKK1 DPY19L4 DYSF ECM1 EHD2 EMC10 EMP1 ENTREP1 ERO1A ETS1 EXOC3 EXT1 FADS3 FAT4 FBLN2 FHIT FHL1 FLNB FMNL1 FXYD5 GDA GDF15 GLIPR1 GPR39 GSN GUF1 HBEGF HCCS HMGCS1 ID1 ID3 IFI6 IFIT1 INSR IRGQ ITGB4 KIF11 KIF5B KIRREL2 KISS1 KTN1 LARP4B LAT2 LGALS1 LGALS3BP LIPA LOXL2 LSR LTBP2 LTBP4 MAGEA10 MAP1B MATN2 MDK MERTK MFAP5 MGLL MSN MYOF NDUFS6 NEDD4L NEMP1 NEO1 NNMT NPR2 NSUN2 PAPPA2 PDCD6 PDHA1 PEA15 PFKP PLAUR PLCB4 PLXNA2 PNN PODXL PPL PRPS2 PRXL2A PSMD2 PTK7 PTMS PTPRS PTX3 PYGL RAI14 RBBP7 RPL36AL RPS23 S100A16 SAA1 SALL3 SCD SCN5A SCRN2 SDHA SERINC2 SERPINA1 SERPINE1 SERPINE2 SGCE SGK1 SGPL1 SH3BGRL3 SLC1A3 SMS SOX12 SPARC SYNE1 SYNE3 TAGLN2 TGM2 THBS1 TIE1 TM7SF2 TM9SF3 TMEM200A TMEM67 TMEM87B TMPRSS9 TMX1 TNFRSF11B TNKS2 TOB1 TPM4 TPT1 TRIM58 TRIP13 TSPAN6 TUBB6 TXNDC12 UBASH3B VIPR1 ZNF404 ZNF638 ZYX
Column: 12943_2017_749_MOESM7_ESM.xlsx-Sheet1-Additional_file_7_mRNAs_identified_by_RIBO-Seq_has_having_increased_or_decreased_ribosome_occupancy_as_a_function_of_Fhit_expression
Caption: as in c. These transcripts and their fold changes are listed in Additional file **7**  Excel file listing all of the transcripts identified by RIBO-Seq as having increased or decreased ribosome occupancy as a function of Fhit expression. These are ordered by fold change and statistical significance. (XLSX 25 kb)

Genes (27): ACSL1 ADAM9 CALR CDKN2C CLPTM1 CREBL2 CSRP2 DCAF5 EEF2 FBLN1 GDA H2AC7 H2AZ1 HINT2 IFIT1 IGSF9 KPNB1 LRRC73 MECP2 RACK1 RO60 RPL37A SERTAD3 TBC1D7 TIAM1 TP53I3 ZNF552
Column: 12943_2017_749_MOESM9_ESM.xlsx-Relative-5pUTR_uORF_output-Table_S__Upstream_open_reading_frames_within_the_5_-UTR_of_Fhit-regulated_mRNAs
Caption: each of these has one or more predicted uORFs within its 5’-UTR (Additional file **9**)  Upstream open reading frames within the 5’-UTRs of Fhit-regulated mRNAs. (XLSX 27 kb)

Paper: PMC5745650
